Gene lists read by software from the paper's tables and supplementary files (Rummagene). Names were converted to human gene symbols, whatever the organism studied; row order is not kept.

Genes (5): NCF1, ELANE, CYBA, NCF2, CYBB
Column: 2590-7379-bio-44-s2-7537.nxml-Cuadro_1-Gen

Paper: PMC11991688
